Paper: PMC6873571 (part 1 of 4)
Source: Rummagene, which extracts columns of genes from supplementary tables. Genes are given as human symbols even where the study used another organism, and not in the table's order.

Column: 12864_2019_Article_6264.nxml--Ssc_gene_symbol
Caption: Validation of **1**  Comparison of RNA-seq and qPCR dataRNA-seqBVDEFB1FGF9IRF1PLP1S100A9SERPINB7SPP1STAT1CLDN10CLDN11HPGDIFITM1PAQR5STC1
Genes (13): CLDN10, CLDN11, DEFB1, FGF9, HPGD, IRF1, PAQR5, PLP1, S100A9, SERPINB7, SPP1, STAT1, STC1

Column: 12864_2019_Article_6264.nxml--Hsa
Caption: Validation of **1**  Comparison of RNA-seq and qPCR dataRNA-seqBVDEFB1FGF9IRF1PLP1S100A9SERPINB7SPP1STAT1CLDN10CLDN11HPGDIFITM1PAQR5STC1
Genes (14): CLDN10, CLDN11, DEFB1, FGF9, HPGD, IFITM1, IRF1, PAQR5, PLP1, S100A9, SERPINB7, SPP1, STAT1, STC1

Column: 12864_2019_6264_MOESM5_ESM.xlsx-LE-Alias
Caption: and 11,933 genes were detectable in LE, GE, BV, and S, respectively (Additional file **5**)  Additional file 5: Table S2. Detectable genes in luminal epithelium (LE), glandular epithelium (GE), stroma (S), and complete tissue
Genes (817): AADAC, ABAT, ABCA13, ABCA8, ABCA9, ABCG2, ABHD16A, ABHD17B, ABRAXAS1, ABRAXAS2, ACAA1, ACBD3, ACKR3, ACLY, ACOT4, ACSL1, ACVR2A, ACYP1, ADAM17, ADAP1, ADGRA2, ADGRA3, ADGRF1, ADGRF5, ADGRG1, ADGRG2, ADGRG6, ADGRL1, ADGRL2, ADGRL4, ADSS2, AFG1L, AGL, AGO1, AGO2, AGO3, AGO4, AIMP1, AIRIM, AKAP10, AKT2, AMY2A, AMY2B, ANAPC10, ANXA1, AOC3, AOPEP, AP5M1, APTX, ARAF, ARFGEF3, ARHGEF2, ARMH4, ARPP19, ARSD, ATF6B, ATG4D, ATP2B4, ATP5F1B, ATP5F1C, ATP5F1D, ATP5F1E, ATP5IF1, ATP5MC1, ATP5MC2, ATP5MC3, ATP5ME, ATP5MF, ATP5MG, ATP5MK, ATP5PB, ATP5PD, ATP5PF, ATXN1, ATXN10, B3GALNT1, B3GLCT, BAAT, BABAM2, BAG6, BAK1, BAMBI, BCAR1, BCAT2, BCL2L2, BCO1, BECN1, BEX3, BICRA, BICRAL, BIRC2, BLOC1S6, BMAL1, BOD1L1, BOLA2, BORCS8, BRCC3, BRD2, BSG, BTBD8, BUD23, C10orf88, C11orf58, C12orf43, C12orf57, C17orf75, C1QC, C1orf174, C1orf35, C2CD4A, C2orf42, C4A, C6orf47, CA13, CA2, CALHM5, CAMSAP2, CAPN15, CARD19, CARMIL1, CASP4, CASTOR1, CASTOR2, CAVIN1, CAVIN2, CAVIN3, CBR3, CCAR2, CCDC3, CCN2, CCNQ, CCT3, CD247, CD274, CD55, CECR2, CELF2, CELSR1, CENPC, CENPI, CEP126, CEP162, CEP295, CEP41, CEP83, CERS2, CERS4, CERS6, CFAP36, CFAP43, CFAP44, CFAP46, CFAP53, CFAP70, CFAP96, CFAP97, CFD, CFDP1, CFH, CFTR, CHD1, CHUK, CIBAR1, CIP2A, CIPC, CIRBP, CKB, CLIP3, CMTR1, CNIH1, CNOT12, CNPY3, CNTRL, COL6A1, COLGALT1, COPG1, COPS5, COPS9, COQ8B, CPQ, CPTP, CRAMP1, CREB1, CRIP1, CSKMT, CSNK1E, CTTNBP2, CXCL16, CXCR4, CYCS, CYP2S1, CYP51A1, CYSLTR2, DAPK3, DCDC1, DCPS, DDOST, DDR1, DECR1, DEGS1, DEPTOR, DESI1, DGAT1, DHRS4, DHX16, DHX58, DLD, DMAC2, DMTN, DNAAF5, DNAJB1, DNAJC25, DNAJC3, DNMBP, DUS2, DUSP1, DXO, DYNLL1, ECE1, ECI1, ECI2, EDF1, EDNRB, EEF1AKMT2, EEF1AKMT3, EEF2KMT, EID2, EIF2S3, EIF4G1, EIPR1, ELOA, ELOB, ELOC, ELP1, ELP6, EMC3, EMC4, ENPP2, ENTPD1, ERBIN, ERC1, ERLN, ERP44, ESR1, ESS2, ETFDH, EWSR1, EXOSC6, F8A2, FABP3, FAHD2A, FAIM, FAM228B, FAM234A, FAS, FASTKD4, FAU, FBXO32, FLT3LG, FOLH1, FOXN3, FOXO1, FOXO3, FOXO4, FUNDC2, FUOM, GALNT15, GALNT18, GANAB, GAPDH, GAREM1, GATB, GATD1, GATM, GCDH, GCN1, GCNT2, GCOM1, GFPT1, GJA1, GMPPA, GOLPH3, GPANK1, GPN2, GPX4, GRAMD2B, GRK2, GRK3, GSAP, GSDME, GSE1, GSTA1, GSTA2, GSTP1, GTF2IRD2, GUCY1A1, H3-3B, HACD2, HACD3, HACD4, HARS2, HBEGF, HDGFL2, HGH1, HILPDA, HLA-DMA, HMGN2, HMMR, HMOX1, HNRNPDL, HNRNPLL, HOGA1, HPRT1, HSD17B11, HSP90AB1, HSPD1, HTRA1, HYKK, ICE1, ICE2, IDI1, IFI16, IFI27L2, IFI30, IFIH1, IFIT5, IFITM2, IFNAR1, IGF2, IGF2R, IGFBP3, IL15, IL4, INPPL1, INSIG2, INTS11, INTS14, IRF1, ISY1, ITGA2, ITGAM, ITGB1, ITGB2, ITGB3, ITIH4, JADE1, JADE2, JADE3, JAML, JCAD, JCHAIN, KALRN, KAT2A, KAT6B, KAT7, KBTBD6, KCNB1, KCNJ2, KCNN3, KDM7A, KHDC4, KIFBP, KIRREL1, KIZ, KLF7, KLHL42, KLK15, KMT2A, KMT2C, KMT2E, KMT5A, KNG1, LAMB2, LAMP1, LAMTOR5, LAT2, LGTN, LHFPL6, LIFR, LIMA1, LINS1, LIPG, LMAN2, LMNTD1, LNPK, LPAR2, LPAR3, LRR1, LRRC37A, LRRC70, LRRC75A, LRRIQ3, LUC7L2, LY96, MACO1, MAGI1, MAP2K3, MAP2K6, MAP3K5, MAPK1, MAPK3, MAPK9, MARF1, MAT2A, MAVS, MAZ, MCU, MDH2, MED27, MED7, MESD, MEST, METTL16, MFSD6, MIA2, MIEF1, MINDY1, MINDY3, MINDY4, MINK1, MKI67, MMAA, MMP14, MMP2, MMUT, MOB4, MOCS3, MPC1, MPC2, MPG, MRE11, MRM2, MRPL58, MSLN, MSMO1, MSRB1, MSS51, MT-CYB, MT1A, MT2A, MTARC2, MTCL1, MTERF1, MTERF2, MTERF3, MTERF4, MTOR, MTRES1, MTREX, MUC16, MXRA5, MYCL, MYDGF, MYH11, MYH14, MYORG, MZT2B, NAA38, NABP1, NABP2, NADK2, NAF1, NAMPT, NAPRT, NAXD, NAXE, NCOA2, NCOA3, NDC1, NDUFB6, NELFA, NELFB, NELFE, NEMF, NEMP2, NIPSNAP2, NIPSNAP3A, NOA1, NOC3L, NOCT, NOD1, NOP53, NOPCHAP1, NOS1, NOS1AP, NPAT, NR1H2, NR3C2, NR6A1, NREP, NRIP3, NSD2, NSD3, NSUN6, NTRK2, NTRK3, NUDT14, NUP58, OGT, ORC2, OTULIN, OXCT1, P3H1, P3H2, P3H4, P4HA1, PAPPA, PAQR7, PAXBP1, PBDC1, PBRM1, PCDHA13, PCDHA4, PCDHA6, PCDHA7, PCDHB4, PCDHGA11, PCED1A, PCK2, PDCD1LG2, PDE5A, PDLIM5, PGGHG, PHF20, PHYKPL, PIK3CG, PIK3R3, PIP4P1, PLA2G6, PLEKHH1, PLIN3, PLPBP, PLPP2, PMEPA1, PNPLA2, POLR1C, POLR2I, POMK, POU2F1, PPIA, PPP1R12A, PPP1R14A, PPP1R21, PPP4R3A, PPP4R3B, PPP5C, PRICKLE4, PRKAB1, PRMT9, PROS1, PRR3, PRRC2C, PRRT2, PSEN2, PSMB8, PSMB9, PSMC5, PTBP1, PTBP2, PTBP3, PTGIS, PTGR1, PTK2, PTPN1, PTPRC, PUDP, PVR, PXYLP1, PYCR3, PYURF, QTRT2, RAB1B, RAB29, RAD51B, RAE1, RANBP2, RAP2A, RASA4, RBFA, RBM4B, RETREG1, RETREG2, RETREG3, RGCC, RHOT2, RIC1, RIOX2, RIPOR1, RIPOR2, RIPOR3, ROCK2, RP1, RPL22, RPL36A, RPN2, RPS4X, RPSA, RTCA, RTL5, RTL6, RXFP1, RXRB, S100A12, S100G, SAMD9, SARAF, SAT1, SAXO2, SCAF11, SCAF8, SDC1, SDC2, SDHC, SEC22B, SEC62, SELENOK, SELENON, SELENOO, SELENOP, SELENOT, SEPHS2, SERPINB8, SERPINE1, SERPINH1, SGK3, SGMS1, SH2D4A, SHFL, SHISAL1, SHTN1, SIGLEC10, SIGLEC12, SINHCAF, SIRPB1, SLA, SLC1A1, SLC1A4, SLC1A5, SLC23A2, SLC25A14, SLC25A24, SLC25A27, SLC29A1, SLC2A1, SLC35C1, SLC35G1, SLC38A2, SLC44A2, SLC47A2, SLC49A3, SLC5A1, SLC5A3, SLC6A6, SLC71A1, SLC71A2, SLC9A1, SLC9A4, SLC9B2, SLF1, SLFN14, SMAD1, SMAD3, SMAD4, SMAP2, SMARCA4, SMARCA5, SMCO4, SMIM11, SNRPA, SNRPD2, SNU13, SOCS6, SON, SORBS3, SP100, SPART, SPAST, SPCS1, SPEF2, SPINK9, SQOR, SRD5A3, SREBF2, SRPRB, SRSF1, SRSF2, SRSF4, SRSF5, SRSF6, ST3GAL1, STEAP1, STIMATE, STK11, STK26, STN1, SULT1A1, SULT1C4, SULT1E1, SULT4A1, SUSD6, SVBP, TACC1, TANGO2, TAPBP, TBCB, TDRP, TECTA, TEK, TENM4, TFB1M, TFIP11, TGFBI, TGFBR1, TIMM23, TIMP1, TIMP3, TIMP4, TKFC, TLE1, TLN1, TLNRD1, TLR6, TMEM14C, TMSB4X, TNFRSF1B, TNFSF10, TNK2, TNS2, TNXB, TOGARAM1, TOR1A, TP53, TPT1, TRA2B, TRAFD1, TRIM34, TRIM77, TRMT10A, TRMT10B, TSTD1, TTN, TUBA1A, TUBA1C, TUBB2A, TWIST1, TXNRD1, UBA1, UBA3, UBE2D2, UBE2E1, UBE2I, UFD1, UIMC1, UNC5B, UQCC1, UQCR10, URGCP, USF3, USP7, VCAN, VEGFA, VIPAS39, VIRMA, VPS50, WAPL, WASHC1, WASHC3, WDR45B, WDR97, WLS, WNK1, WT1, XIAP, YIPF5, ZBP1, ZBTB18, ZC3H12A, ZFP3, ZFP30, ZFTRAF1, ZKSCAN7, ZNF112, ZNF136, ZNF211, ZNF256, ZNF268, ZNF274, ZNF280B, ZNF322, ZNF326, ZNF350, ZNF396, ZNF398, ZNF418, ZNF474, ZNF544, ZNF580, ZNF585A, ZNF596, ZNF606, ZNF613, ZNF677, ZNF684, ZNF696, ZNF709, ZNF75A, ZNF77, ZNF814, ZNF850, ZNG1B, ZPR1, ZRANB2, ZSCAN21, ZSCAN26, ZSCAN31, ZSCAN9, ZXDB

Column: 12864_2019_6264_MOESM5_ESM.xlsx-GE-Alias
Genes (808): AADAC, ABAT, ABCA13, ABCA8, ABCA9, ABCG2, ABHD16A, ABHD17B, ABRAXAS1, ABRAXAS2, ACAA1, ACBD3, ACKR3, ACLY, ACOT4, ACSL1, ACVR2A, ACYP1, ADAM17, ADGRA2, ADGRA3, ADGRF1, ADGRF5, ADGRG1, ADGRG2, ADGRL1, ADGRL2, ADGRL4, ADSS1, ADSS2, AFG1L, AGL, AGMO, AGO1, AGO2, AGO3, AGO4, AIMP1, AIRIM, AKAP10, AKR1C3, AKT2, AMY2A, AMY2B, ANAPC10, ANXA1, AOC3, AOPEP, AP5M1, APTX, ARAF, ARFGEF3, ARHGEF2, ARMH4, ARPP19, ARSD, ASPA, ATF6B, ATG4D, ATP2B4, ATP5F1B, ATP5F1C, ATP5F1D, ATP5F1E, ATP5IF1, ATP5MC1, ATP5MC2, ATP5MC3, ATP5ME, ATP5MF, ATP5MG, ATP5MK, ATP5PB, ATP5PD, ATP5PF, ATXN1, ATXN10, B3GLCT, BAAT, BABAM2, BAG6, BAK1, BAMBI, BCAR1, BCAT2, BCL2L2, BECN1, BEX3, BICRA, BICRAL, BIRC2, BLOC1S6, BMAL1, BOD1L1, BOLA2, BORCS8, BPIFC, BRCC3, BRD2, BSG, BTBD8, BUD23, C10orf88, C11orf58, C12orf43, C12orf57, C15orf61, C17orf75, C1QC, C1orf174, C1orf35, C22orf23, C2CD4A, C2orf42, C4A, C6orf118, C6orf47, CA2, CAMSAP2, CAPN15, CARD19, CARMIL1, CASP4, CASTOR1, CASTOR2, CAVIN1, CAVIN2, CBR3, CCAR2, CCDC116, CCL28, CCN2, CCNQ, CCT3, CD247, CD274, CD55, CDH26, CECR2, CELF2, CELSR1, CENPC, CENPI, CEP126, CEP162, CEP295, CEP41, CEP83, CERS2, CERS4, CERS6, CFAP36, CFAP43, CFAP44, CFAP45, CFAP46, CFAP52, CFAP53, CFAP58, CFAP70, CFAP96, CFAP97, CFD, CFDP1, CFH, CFTR, CHD1, CHUK, CIBAR1, CIMIP1, CIP2A, CIPC, CIRBP, CKB, CLDN24, CLIP3, CMTR1, CNIH1, CNOT12, CNPY3, CNTRL, COL6A1, COLGALT1, COPG1, COPS5, COPS9, COQ8B, CPQ, CPTP, CRACR2A, CRAMP1, CREB1, CRIP1, CSKMT, CSNK1E, CSTPP1, CTF1, CTTNBP2, CXCL16, CXCR4, CYCS, CYP51A1, DAPK3, DCDC1, DCPS, DDOST, DDR1, DECR1, DEGS1, DEPTOR, DESI1, DEUP1, DGAT1, DHRS4, DHX16, DHX58, DLD, DMAC1, DMAC2, DMTN, DNAAF4, DNAAF5, DNAJB1, DNAJC25, DNAJC3, DNMBP, DPEP2, DUS2, DUSP1, DXO, DYNLL1, ECE1, ECI1, ECI2, EDF1, EDNRB, EEF1AKMT2, EEF1AKMT3, EEF2KMT, EIF2S3, EIF4G1, EIPR1, ELOA, ELOB, ELOC, ELP1, ELP6, EMC3, EMC4, EMC9, ENPP2, ENTPD1, ERBIN, ERC1, ERLN, ERP44, ESR1, ESS2, ETFDH, EWSR1, EXOSC6, F8A2, FAHD2A, FAIM, FAM228B, FAM234A, FAS, FASTKD4, FAU, FBXO32, FLT3LG, FOLH1, FOXN3, FOXO1, FOXO3, FOXO4, FUNDC2, FUOM, GALNT15, GALNT18, GANAB, GAPDH, GAREM1, GATB, GATD1, GATM, GCDH, GCN1, GCNT2, GFPT1, GJA1, GLB1L2, GMPPA, GOLPH3, GPANK1, GPN2, GPX4, GRAMD2B, GRK2, GRK3, GSAP, GSE1, GSTA1, GSTA2, GSTP1, GTF2IRD2, GUCY1A1, H3-3B, HACD1, HACD2, HACD3, HACD4, HARS2, HDGFL2, HGH1, HILPDA, HLA-DMA, HMGN2, HNRNPDL, HNRNPLL, HOGA1, HPRT1, HSD17B11, HSP90AB1, HSPD1, HTRA1, HYKK, ICAM1, ICE1, ICE2, IDI1, IFI16, IFI27L2, IFI30, IFIH1, IFIT5, IFITM2, IFNAR1, IGF2, IGF2R, IL4, IL7, INPPL1, INSIG2, INTS11, INTS14, IRF1, ISY1, ITGA2, ITGAM, ITGB1, ITGB2, JADE1, JADE2, JADE3, JAML, JCAD, JCHAIN, KALRN, KAT2A, KAT6B, KAT7, KBTBD6, KCNQ1, KDM7A, KHDC4, KIFBP, KIRREL1, KIZ, KLF7, KLHL42, KLK15, KMT2A, KMT2C, KMT2E, KMT5A, KNG1, LAMB2, LAMP1, LAMTOR5, LAT2, LGTN, LHFPL6, LIFR, LIMA1, LINS1, LIPE, LIPG, LMAN2, LMNTD1, LNPK, LPAR2, LPAR3, LRR1, LRRC37A, LRRC70, LRRC75A, LRRIQ3, LUC7L2, LY96, MACO1, MAGI1, MAP2K3, MAP2K6, MAP3K19, MAP3K5, MAPK1, MAPK3, MAPK9, MARF1, MAT2A, MAVS, MAZ, MCU, MDH2, MED27, MED7, MESD, MEST, METTL16, METTL27, MFSD6, MGAT4C, MIA2, MIEF1, MINDY1, MINDY3, MINDY4, MINK1, MKI67, MMAA, MMP14, MMP2, MMUT, MOB4, MOCS3, MPC1, MPC2, MPG, MRE11, MRM2, MRPL58, MSMO1, MSRB1, MSS51, MT-CYB, MT1A, MT2A, MTARC2, MTCL1, MTERF1, MTERF2, MTERF3, MTERF4, MTOR, MTRES1, MTREX, MUC16, MXRA5, MYDGF, MYH11, MYH14, MYH6, MYORG, MZT2B, NAA38, NABP1, NABP2, NADK2, NAF1, NAMPT, NAPRT, NAXD, NAXE, NCOA2, NCOA3, NDC1, NDUFB6, NELFA, NELFB, NELFE, NEMF, NEMP2, NIPSNAP2, NIPSNAP3A, NOA1, NOC3L, NOCT, NOP53, NOPCHAP1, NOS1, NOS1AP, NPAT, NR1H2, NR3C2, NR6A1, NREP, NRIP3, NSD2, NSD3, NSUN6, NTRK2, NTRK3, NUDT14, NUP58, OGT, ORC2, OTULIN, OXCT1, P3H1, P3H2, P4HA1, PAPPA, PAQR7, PAXBP1, PBDC1, PBRM1, PCDHB4, PCDHGA1, PCDHGA11, PCED1A, PCK2, PDE5A, PGGHG, PHF20, PHYKPL, PIK3R3, PIP4P1, PLA2G6, PLEKHH1, PLIN3, PLPBP, PLPP2, PMEPA1, PNPLA2, POLR1C, POLR2I, POMK, POU2F1, PPIA, PPP1R12A, PPP1R14A, PPP1R21, PPP4R3A, PPP4R3B, PPP5C, PRICKLE4, PRKAB1, PRMT9, PRODH, PROS1, PRR3, PRRC2C, PRRT2, PSEN2, PSMB8, PSMC5, PTBP1, PTBP2, PTBP3, PTGIS, PTGR1, PTK2, PTPN1, PTPRC, PTTG1, PUDP, PXYLP1, PYCR3, PYURF, QTRT2, RAB1B, RAB29, RAD51B, RAE1, RANBP2, RASA4, RBFA, RBM38, RBM4B, RETREG1, RETREG2, RETREG3, RHOT2, RIC1, RIOX2, RIPOR1, RIPOR2, RIPOR3, RLN3, ROCK2, ROPN1B, RP1, RPL22, RPL36A, RPN2, RPS4X, RPSA, RSPH10B, RSPH14, RTCA, RTL5, RTL6, RXFP1, RXRB, SAMD9, SARAF, SAT1, SAXO2, SCAF11, SCAF8, SDC2, SDHC, SEC14L3, SEC22B, SEC62, SELENOK, SELENOM, SELENON, SELENOO, SELENOP, SELENOT, SEPHS2, SERF1A, SERPINB8, SERPINE1, SERPINH1, SGK3, SGMS1, SH2D4A, SHTN1, SINHCAF, SLC1A1, SLC1A5, SLC23A1, SLC23A2, SLC25A14, SLC25A24, SLC25A27, SLC29A1, SLC2A1, SLC35C1, SLC38A2, SLC44A2, SLC47A2, SLC5A1, SLC5A3, SLC6A6, SLC71A1, SLC71A2, SLC9A1, SLF1, SLFN14, SMAD1, SMAD3, SMAD4, SMAP2, SMARCA4, SMARCA5, SMCO4, SMIM11, SNRPA, SNRPD2, SNU13, SOCS6, SON, SORBS3, SP100, SPART, SPAST, SPCS1, SPEF2, SQOR, SRD5A3, SREBF2, SRPRB, SRSF1, SRSF2, SRSF4, SRSF5, SRSF6, ST3GAL1, STIMATE, STK11, STN1, SULT1A1, SULT1C4, SULT1E1, SULT4A1, SUSD6, SVBP, TACC1, TANGO2, TAPBP, TBCB, TDRP, TECTA, TEK, TENM4, TFB1M, TFIP11, TGFBI, TGFBR1, TIMM23, TIMP1, TIMP3, TIMP4, TKFC, TLE1, TLN1, TLNRD1, TLR6, TLR7, TMEM14C, TMSB4X, TNFRSF1B, TNFSF10, TNFSF13B, TNK2, TNS2, TNXB, TOGARAM1, TOGARAM2, TOR1A, TP53, TPT1, TRA2B, TRAFD1, TRIM34, TRMT10A, TRMT10B, TSTD1, TTN, TUBA1A, TUBA1C, TUBB2A, TWIST1, TXNRD1, UBA1, UBA3, UBE2D2, UBE2E1, UBE2I, UFD1, UIMC1, UQCC1, UQCR10, URGCP, USF3, USP7, VCAN, VEGFA, VIPAS39, VIRMA, VPS50, WAPL, WASHC1, WASHC3, WDR45B, WLS, WNK1, WT1, XDH, XIAP, YIPF5, ZBTB18, ZC3H12A, ZFP3, ZFP30, ZFTRAF1, ZKSCAN7, ZNF112, ZNF136, ZNF211, ZNF256, ZNF268, ZNF274, ZNF280B, ZNF322, ZNF326, ZNF350, ZNF396, ZNF398, ZNF418, ZNF474, ZNF544, ZNF555, ZNF580, ZNF585A, ZNF596, ZNF606, ZNF613, ZNF677, ZNF684, ZNF696, ZNF709, ZNF75A, ZNF77, ZNF814, ZNF850, ZNG1B, ZPR1, ZRANB2, ZSCAN21, ZSCAN26, ZSCAN31, ZSCAN9, ZXDB

Column: 12864_2019_6264_MOESM5_ESM.xlsx-BV-Alias
Genes (766): ABCA13, ABCA8, ABCA9, ABCG2, ABHD16A, ABHD17B, ABI3, ABRAXAS1, ABRAXAS2, ACAA1, ACBD3, ACKR3, ACLY, ACSL1, ACVR2A, ACYP1, ADAM17, ADGRA2, ADGRA3, ADGRB2, ADGRF5, ADGRG1, ADGRG2, ADGRG6, ADGRL1, ADGRL2, ADGRL4, ADSS2, AFG1L, AGL, AGO1, AGO2, AGO3, AGO4, AIMP1, AIRIM, AKAP10, AKT2, ALOX5AP, AMY2A, ANAPC10, ANGPT1, ANGPTL4, ANXA1, AOC3, AOPEP, AP5M1, APOL3, ARAF, ARFGEF3, ARHGEF2, ARMH4, ARPP19, ARSD, ART4, ATF6B, ATOH1, ATP2B4, ATP5F1B, ATP5F1C, ATP5F1D, ATP5F1E, ATP5IF1, ATP5MC2, ATP5MC3, ATP5ME, ATP5MF, ATP5MG, ATP5MK, ATP5PB, ATP5PD, ATP5PF, ATXN1, ATXN10, B3GALNT1, B3GLCT, BABAM2, BAG6, BAK1, BCAR1, BCAT2, BCL2L2, BECN1, BEX3, BICRA, BICRAL, BIRC2, BLOC1S6, BMAL1, BOD1L1, BOLA2, BORCS8, BRCC3, BRD2, BSG, BTBD8, BUD23, C10orf88, C11orf58, C12orf43, C12orf57, C17orf75, C1QC, C1orf174, C1orf35, C2CD4A, C2orf42, C4A, C5AR1, CALHM5, CAMSAP2, CAPN15, CARMIL1, CASP4, CASTOR1, CASTOR2, CAVIN1, CAVIN2, CAVIN3, CBR3, CCAR2, CCDC3, CCL2, CCL28, CCN2, CCT3, CD209, CD274, CD55, CEACAM20, CECR2, CELF2, CELSR1, CENPC, CENPI, CEP126, CEP162, CEP295, CEP41, CEP83, CERS2, CERS4, CERS6, CFAP36, CFAP43, CFAP46, CFAP53, CFAP70, CFAP97, CFD, CFDP1, CFH, CFTR, CHD1, CHUK, CIBAR1, CIP2A, CIPC, CIRBP, CKB, CLIP3, CMTR1, CNIH1, CNOT12, CNPY3, CNTRL, COL6A1, COLGALT1, COPG1, COPS5, COPS9, COQ8B, CPQ, CRAMP1, CREB1, CRIP1, CSNK1E, CTTNBP2, CXCL14, CXCL16, CXCR4, CYCS, CYP2S1, CYP51A1, CYSLTR2, DAPK3, DCPS, DDOST, DDR1, DECR1, DEGS1, DEPTOR, DESI1, DHRS4, DHX16, DHX58, DLD, DMAC2, DNAAF5, DNAJB1, DNAJC25, DNAJC3, DNMBP, DUS2, DUSP1, DYNLL1, ECE1, ECI1, ECI2, EDF1, EDNRB, EEF1AKMT2, EEF1AKMT3, EFCC1, EIF2S3, EIF4G1, ELOA, ELOB, ELOC, ELP1, ELP6, EMC3, EMC4, ENPP2, ENTPD1, ERBIN, ERC1, ERO1B, ERP44, ESR1, ESS2, ETFDH, EWSR1, EXOSC6, F8A2, FABP5, FAHD2A, FAIM, FAM110D, FAM234A, FASTKD4, FAU, FBXO32, FLT3LG, FOLH1, FOXN3, FOXO1, FOXO3, FOXO4, FUNDC2, FYB1, GALNT15, GALNT16, GALNT18, GANAB, GAPDH, GAREM1, GATB, GATD1, GATM, GCDH, GCN1, GCNT2, GCOM1, GDF11, GFPT1, GJA1, GLIS2, GMPPA, GOLPH3, GPANK1, GPN2, GPX4, GRAMD2B, GRK2, GRK3, GSAP, GSE1, GSTA1, GSTA2, GSTP1, GSTT1, GTF2IRD2, GUCY1A1, H3-3B, HACD1, HACD2, HACD3, HARS2, HDGFL2, HILPDA, HLA-DMA, HMGN2, HMMR, HMOX1, HNRNPDL, HNRNPLL, HPRT1, HSD17B11, HSP90AB1, HSPD1, HTRA1, ICAM1, ICE1, ICE2, IDI1, IFI16, IFI27L2, IFI30, IFIH1, IFIT5, IFITM2, IFNAR1, IGF2, IGF2R, IGFBP3, IL15, IL4, INPPL1, INSIG2, INTS11, INTS14, IRF1, IRF8, ISY1, ITGA2, ITGAM, ITGB1, ITGB2, ITGB3, ITIH4, JADE1, JADE2, JADE3, JCAD, JCHAIN, JPT1, KALRN, KAT2A, KAT6B, KAT7, KBTBD6, KCNB1, KCNJ2, KCNN3, KDM7A, KHDC4, KIFBP, KIRREL1, KIZ, KLF7, KLHL42, KLK15, KMT2A, KMT2C, KMT2E, KMT5A, LAIR1, LAMB2, LAMP1, LAMTOR5, LAT2, LGTN, LHFPL6, LIFR, LIMA1, LINS1, LIPG, LMAN2, LMNTD1, LNPK, LRRC70, LRRIQ3, LUC7L2, LY96, LYVE1, MACO1, MAGI1, MAP2K3, MAP2K6, MAP3K5, MAPK1, MAPK3, MAPK9, MARF1, MAT2A, MAVS, MAZ, MCU, MDH2, MED27, MED7, MESD, MEST, METTL16, MFSD6, MIA2, MIEF1, MINDY1, MINDY3, MINDY4, MINK1, MKI67, MMAA, MMP14, MMP2, MMUT, MOB4, MOCS3, MPC1, MPC2, MPG, MRE11, MRM2, MRPL58, MSMO1, MSRB1, MSS51, MT-CYB, MT1A, MT2A, MTARC2, MTCL1, MTERF1, MTERF2, MTERF3, MTERF4, MTOR, MTREX, MXRA5, MYDGF, MYH11, MYH14, MYORG, NABP1, NABP2, NADK2, NAF1, NAMPT, NAPRT, NAXD, NAXE, NCOA2, NCOA3, NDC1, NDUFB6, NELFA, NELFB, NELFE, NEMF, NEMP2, NIPSNAP2, NIPSNAP3A, NKAIN3, NLRC3, NOC3L, NOCT, NOD1, NOP53, NOPCHAP1, NOS1, NOS1AP, NPAT, NR1H2, NR3C2, NR6A1, NREP, NRIP3, NSD2, NSD3, NSUN6, NTRK2, NTRK3, NUP58, OGT, ORC2, OTULIN, OXCT1, P3H1, P3H2, P3H3, P3H4, P4HA1, PAPPA, PAQR7, PAXBP1, PBDC1, PBRM1, PCDHB4, PCDHGA11, PCED1A, PDE5A, PDLIM5, PGGHG, PHF20, PIK3CG, PIK3R3, PIP4P1, PLIN3, PLPBP, PLPP2, PMEPA1, PNPLA2, POLR1C, POLR2I, POMK, POU2F1, PPIA, PPP1R12A, PPP1R14A, PPP1R21, PPP4R3A, PPP4R3B, PPP5C, PRICKLE4, PRKAB1, PRMT9, PRODH, PROS1, PRR3, PRRC2C, PRRT2, PSMB8, PSMC5, PTBP1, PTBP2, PTBP3, PTGIS, PTK2, PTPN1, PTPRC, PUDP, PVR, PXYLP1, PYURF, QTRT2, RAB1B, RAB29, RAD51B, RAE1, RANBP2, RARG, RASA4, RBFA, RBM4B, RETREG1, RETREG2, RETREG3, RGCC, RHOT2, RIC1, RIOX2, RIPOR1, RIPOR2, RIPOR3, RNASE1, ROCK2, RP1, RPL22, RPL36A, RPN2, RPS4X, RPSA, RTCA, RTL5, RTL6, RXFP1, RXRB, SAMD9, SARAF, SAT1, SCAF11, SCAF8, SCHIP1, SDC1, SDC2, SDHC, SEC22B, SEC62, SELENOK, SELENOM, SELENON, SELENOO, SELENOP, SELENOT, SEPHS2, SERPINB8, SERPINE1, SERPINE2, SERPINH1, SETMAR, SGK3, SGMS1, SHISAL1, SHTN1, SIGLEC10, SINHCAF, SIRPB1, SLC1A4, SLC1A5, SLC23A2, SLC25A24, SLC25A27, SLC29A1, SLC2A1, SLC38A2, SLC44A2, SLC49A3, SLC5A1, SLC5A3, SLC6A6, SLC71A1, SLC71A2, SLC9A1, SLC9B2, SLF1, SLFN14, SMAD1, SMAD3, SMAD4, SMAP2, SMARCA4, SMARCA5, SMCO4, SMIM11, SNRPA, SNRPD2, SNU13, SOCS6, SON, SORBS3, SP100, SPART, SPAST, SPCS1, SPEF2, SPN, SQOR, SRD5A3, SREBF2, SRPRB, SRSF1, SRSF2, SRSF4, SRSF5, SRSF6, ST3GAL1, STIMATE, STING1, STK11, STN1, SULT1A1, SULT1C4, SULT1E1, SULT4A1, SUSD6, SVBP, SYT15, TACC1, TANGO2, TAPBP, TBCB, TDRP, TEAD4, TECTA, TEK, TENM4, TFB1M, TFIP11, TGFBI, TGFBR1, TIMM23, TIMP1, TIMP3, TKFC, TLE1, TLN1, TLNRD1, TLR6, TLR7, TMEM14C, TMSB4X, TNFRSF1B, TNFSF10, TNK2, TNS2, TNXB, TOGARAM1, TOR1A, TP53, TPT1, TRA2B, TRAFD1, TRIM34, TRIM77, TRMT10A, TRMT10B, TSTD1, TTN, TUBA1A, TUBA1C, TUBB2A, TWIST1, TXNRD1, UBA1, UBA3, UBE2D2, UBE2E1, UBE2I, UFD1, UIMC1, UQCC1, UQCR10, URGCP, USF3, USP7, VCAN, VEGFA, VIPAS39, VIRMA, VPS50, WAPL, WASHC1, WASHC3, WDR45B, WLS, WNK1, WT1, XIAP, YIPF5, ZBTB18, ZFP3, ZFP30, ZFTRAF1, ZKSCAN7, ZNF112, ZNF136, ZNF211, ZNF256, ZNF268, ZNF274, ZNF280B, ZNF322, ZNF326, ZNF350, ZNF396, ZNF398, ZNF418, ZNF544, ZNF580, ZNF585A, ZNF596, ZNF606, ZNF613, ZNF677, ZNF684, ZNF696, ZNF709, ZNF75A, ZNF814, ZNF850, ZPR1, ZRANB2, ZSCAN21, ZSCAN31, ZXDB

Column: 12864_2019_6264_MOESM5_ESM.xlsx-Stroma-Alias
Genes (834): AADAC, ABCA13, ABCA8, ABCA9, ABCG2, ABHD16A, ABHD17B, ABI3, ABRAXAS1, ABRAXAS2, ACAA1, ACBD3, ACKR3, ACLY, ACSL1, ACVR2A, ACYP1, ACYP2, ADAM17, ADGRA2, ADGRA3, ADGRE1, ADGRF1, ADGRF5, ADGRG1, ADGRG2, ADGRG5, ADGRG6, ADGRL1, ADGRL2, ADGRL4, ADSS2, AFG1L, AGL, AGO1, AGO2, AGO3, AGO4, AIF1, AIMP1, AIRIM, AKAP10, AKT2, ALOX5AP, AMY2A, AMY2B, ANAPC10, ANGPT1, ANGPTL4, ANXA1, AOC3, AOPEP, AP5M1, APOL3, APTX, ARAF, ARFGEF3, ARHGEF2, ARMCX6, ARMH4, ARPP19, ARSD, ATF6B, ATG4D, ATP2B4, ATP5F1B, ATP5F1C, ATP5F1D, ATP5F1E, ATP5IF1, ATP5MC1, ATP5MC2, ATP5MC3, ATP5ME, ATP5MF, ATP5MG, ATP5MK, ATP5PB, ATP5PD, ATP5PF, ATXN1, ATXN10, B3GALNT1, B3GLCT, BABAM2, BAG6, BAK1, BAMBI, BCAR1, BCAT2, BCL2L2, BCO1, BECN1, BEX3, BICRA, BICRAL, BIRC2, BLOC1S6, BMAL1, BOD1L1, BOLA2, BORCS8, BRCC3, BRD2, BSG, BTBD8, BUD23, C10orf88, C11orf58, C12orf43, C12orf57, C17orf75, C1QC, C1orf174, C1orf35, C2CD4A, C2orf42, C4A, C5AR1, C6orf47, CA13, CA2, CACNA1A, CALHM5, CAMSAP2, CAPN15, CARD19, CARMIL1, CASP4, CASTOR1, CASTOR2, CAVIN1, CAVIN2, CAVIN3, CBR3, CCAR2, CCDC3, CCL2, CCN2, CCNQ, CCT3, CD209, CD274, CD40, CD55, CEACAM20, CECR2, CELF2, CELSR1, CENPC, CENPI, CEP126, CEP162, CEP295, CEP41, CEP83, CERS2, CERS4, CERS6, CFAP36, CFAP46, CFAP53, CFAP70, CFAP97, CFD, CFDP1, CFH, CGAS, CHD1, CHUK, CIBAR1, CIP2A, CIPC, CIRBP, CKB, CLIP3, CMTR1, CNIH1, CNMD, CNOT12, CNPY3, CNTRL, COL6A1, COLGALT1, COPG1, COPS5, COPS9, COQ8B, CPQ, CPTP, CRAMP1, CREB1, CRIP1, CSNK1E, CTTNBP2, CXCL16, CXCR4, CYCS, CYP2S1, CYP51A1, CYSLTR2, DAPK3, DCDC1, DCPS, DDOST, DDR1, DECR1, DEGS1, DEPTOR, DESI1, DEUP1, DGAT1, DHRS4, DHX16, DHX58, DLD, DMAC2, DNAAF5, DNAJB1, DNAJC25, DNAJC3, DNMBP, DUS2, DUSP1, DXO, DYNLL1, ECE1, ECI1, ECI2, EDF1, EDNRB, EEF1AKMT2, EEF1AKMT3, EFCC1, EIF2S3, EIF4G1, EIPR1, ELOA, ELOB, ELOC, ELP1, ELP6, EMC3, EMC4, ENPP2, ENTPD1, ERBIN, ERC1, ERO1B, ERP44, ESR1, ESS2, ETFDH, EWSR1, EXOSC6, F8A2, FABP5, FAHD2A, FAIM, FAM110D, FAM234A, FAS, FASTKD4, FAU, FBXO32, FLT3LG, FOLH1, FOXN3, FOXO1, FOXO3, FOXO4, FUNDC2, FYB1, GALNT15, GALNT16, GALNT18, GANAB, GAPDH, GAREM1, GATB, GATD1, GATM, GBP6, GCDH, GCN1, GCNT2, GCOM1, GDF11, GFPT1, GJA1, GLIS2, GMPPA, GOLPH3, GPANK1, GPN2, GPX4, GRAMD2B, GRK2, GRK3, GSAP, GSDME, GSE1, GSTA1, GSTA2, GSTP1, GTF2IRD2, GUCY1A1, H3-3B, HACD1, HACD2, HACD3, HACD4, HARS2, HBEGF, HDGFL2, HILPDA, HLA-DMA, HMGN2, HMMR, HMOX1, HNRNPDL, HNRNPLL, HOGA1, HPRT1, HSD17B11, HSP90AB1, HSPD1, HTRA1, HYKK, ICAM1, ICAM2, ICE1, ICE2, IDI1, IFI16, IFI27L2, IFI30, IFIH1, IFIT5, IFITM2, IFNAR1, IGF2, IGF2R, IGFBP3, IL15, IL18, IL31, IL4, INPPL1, INSIG2, INTS11, INTS14, IRF1, IRF8, ISY1, ITGA2, ITGAM, ITGB1, ITGB2, ITGB3, ITIH4, JADE1, JADE2, JADE3, JAML, JCAD, JCHAIN, JPT1, KALRN, KAT2A, KAT6B, KAT7, KBTBD6, KCNB1, KCNJ2, KCNN3, KDM7A, KHDC4, KIFBP, KIRREL1, KIZ, KLF7, KLHL42, KLK15, KLRK1, KMT2A, KMT2C, KMT2E, KMT5A, KNG1, LAIR1, LAMB2, LAMP1, LAMTOR5, LAT2, LGTN, LHFPL6, LIFR, LIMA1, LINS1, LIPE, LIPG, LMAN2, LMNTD1, LNPK, LPAR2, LRR1, LRRC37A, LRRC70, LRRIQ3, LUC7L2, LY96, LYVE1, MACO1, MACROH2A2, MAGI1, MAP2K3, MAP2K6, MAP3K5, MAPK1, MAPK3, MAPK9, MARF1, MAT2A, MAVS, MAZ, MCU, MDH2, MED27, MED7, MESD, METTL16, MFSD6, MIA2, MIEF1, MINDY1, MINDY3, MINDY4, MINK1, MKI67, MMAA, MMP14, MMP2, MMUT, MOB4, MOCS3, MPC1, MPC2, MPG, MRE11, MRM2, MRPL58, MS4A6A, MSMO1, MSRB1, MSS51, MT-CYB, MT2A, MTARC2, MTCL1, MTERF1, MTERF2, MTERF3, MTERF4, MTOR, MTRES1, MTREX, MXRA5, MYDGF, MYH11, MYH14, MYORG, NABP1, NABP2, NADK2, NAF1, NAMPT, NAPRT, NAXD, NAXE, NCOA2, NCOA3, NDC1, NDUFB6, NELFA, NELFB, NELFE, NEMF, NEMP2, NIPSNAP2, NIPSNAP3A, NLRC3, NOA1, NOC3L, NOCT, NOD1, NOP53, NOPCHAP1, NOS1, NOS1AP, NPAT, NR1H2, NR3C2, NR6A1, NREP, NRIP3, NSD2, NSD3, NSUN6, NTRK2, NTRK3, NUP58, OGT, OPRL1, ORC2, OTULIN, OXCT1, P3H1, P3H2, P3H3, P3H4, P4HA1, PABPC1L2B, PABPC5, PAPPA, PAQR7, PAXBP1, PBDC1, PBRM1, PCDHA13, PCDHA6, PCDHA7, PCDHB4, PCDHGA1, PCDHGA11, PCED1A, PDCD1LG2, PDE5A, PGGHG, PHF20, PHYKPL, PIK3CG, PIK3R3, PIP4P1, PLA2G6, PLIN3, PLPBP, PMEPA1, PNPLA2, POLR1C, POLR2I, POMK, POU2F1, PPIA, PPP1R12A, PPP1R14A, PPP1R1B, PPP1R21, PPP4R3A, PPP4R3B, PPP5C, PRICKLE4, PRKAB1, PRMT9, PRODH, PROS1, PRR3, PRRC2C, PRRT2, PSEN2, PSMB8, PSMB9, PSMC5, PTBP1, PTBP2, PTBP3, PTGIS, PTK2, PTPN1, PTPRC, PUDP, PVR, PXYLP1, PYCR3, PYURF, QTRT2, RAB1B, RAB29, RAD51B, RAE1, RANBP2, RAP2A, RARG, RASA4, RBFA, RBM4B, RETREG1, RETREG2, RETREG3, RGCC, RHOT2, RIC1, RIOX2, RIPOR1, RIPOR2, RIPOR3, RNASE1, ROCK2, RP1, RPL22, RPL36A, RPL7A, RPN2, RPS4X, RPSA, RTCA, RTL5, RTL6, RXFP1, RXRB, SAMD9, SARAF, SAT1, SCAF11, SCAF8, SCHIP1, SDC1, SDC2, SDHC, SEC22B, SEC62, SELENOK, SELENOM, SELENON, SELENOO, SELENOP, SELENOT, SEPHS2, SERPINB8, SERPINE1, SERPINE2, SERPINH1, SETMAR, SGK3, SGMS1, SHFL, SHISAL1, SHTN1, SIGLEC10, SINHCAF, SIRPB1, SLA, SLAMF7, SLC1A4, SLC1A5, SLC23A2, SLC25A24, SLC25A27, SLC29A1, SLC2A1, SLC35G1, SLC38A2, SLC44A2, SLC49A3, SLC5A1, SLC5A3, SLC6A6, SLC71A1, SLC71A2, SLC9A1, SLC9A5, SLC9B2, SLF1, SLFN14, SMAD1, SMAD3, SMAD4, SMAP2, SMARCA4, SMARCA5, SMCO4, SMIM11, SNRPA, SNRPD2, SNU13, SOCS6, SON, SORBS3, SP100, SPART, SPAST, SPCS1, SPEF2, SPI1, SPN, SQOR, SRD5A3, SREBF2, SRPRB, SRSF1, SRSF2, SRSF4, SRSF5, SRSF6, ST3GAL1, STIMATE, STING1, STK11, STK26, STN1, SULT1A1, SULT1B1, SULT1C4, SULT1E1, SULT4A1, SUSD6, SVBP, SYT15, TACC1, TANGO2, TAPBP, TBCB, TDRP, TEAD4, TECTA, TEK, TENM4, TFB1M, TFIP11, TGFBI, TGFBR1, TIMM23, TIMP1, TIMP3, TIMP4, TKFC, TLE1, TLN1, TLNRD1, TLR6, TLR7, TMEM14C, TMSB4X, TNFRSF1B, TNFSF10, TNK2, TNS2, TNXB, TOGARAM1, TOR1A, TP53, TPT1, TRA2B, TRAFD1, TRIM34, TRIM77, TRMT10A, TRMT10B, TSTD1, TTN, TUBA1A, TUBA1C, TUBB2A, TWIST1, TXNRD1, UBA1, UBA3, UBE2D2, UBE2E1, UBE2I, UFD1, UIMC1, UNC5B, UQCC1, UQCR10, URGCP, USF3, USP7, VCAN, VEGFA, VIPAS39, VIRMA, VPS50, WAPL, WASHC1, WASHC3, WDR45B, WDR97, WLS, WNK1, WT1, XIAP, YIPF5, ZBP1, ZBTB18, ZC3H12A, ZFP3, ZFP30, ZFTRAF1, ZKSCAN7, ZNF112, ZNF136, ZNF211, ZNF256, ZNF268, ZNF274, ZNF280B, ZNF322, ZNF326, ZNF350, ZNF396, ZNF398, ZNF418, ZNF544, ZNF555, ZNF580, ZNF585A, ZNF596, ZNF606, ZNF613, ZNF677, ZNF684, ZNF696, ZNF709, ZNF75A, ZNF814, ZNF850, ZNG1B, ZPR1, ZRANB2, ZSCAN21, ZSCAN26, ZSCAN31, ZXDB
